Gene lists read by software from the paper's tables and supplementary files (Rummagene). Names were converted to human gene symbols, whatever the organism studied; row order is not kept.

Genes (7): SIX1, PRDM12, NEUROG1, EYA1, NEUROD1, GATA3, PHOX2B
Column: fcell-08-587699.nxml--Gene_name
Caption: these TF, mutations have been reported in human congenital diseases associated with sensory deficits (**Table 2**)  Human disorders with sensory deficits reported in human and their associated causative genesEYA1SIX1NEUROG1NEUROD1PHOX2BPRDM12GATA3C-MAF

Paper: PMC7649826
